Paper: PMC7550675
Gene lists read by software from the paper's tables and supplementary files (Rummagene). Names were converted to human gene symbols, whatever the organism studied; row order is not kept.

Column: fmicb-11-574054.nxml--Gene
Caption: and primer probe sets specific for each gene in custom 96-well TaqMan array plates (**Table 1**)  Immune gene assays18srRNAGAPDHHPRTGUSBCXCL9CXCL10CXCL11IFNA1IFNB1IFNL2CCL2IL1BIL1RNIL10CCL5IRF7
Genes (15): CCL2, CCL5, CXCL10, CXCL11, CXCL9, GAPDH, GUSB, HPRT1, IFNA1, IFNB1, IFNL2, IL10, IL1B, IL1RN, IRF7
